Source: Rummagene, which extracts columns of genes from supplementary tables. Genes are given as human symbols even where the study used another organism, and not in the table's order.

Genes (10): CYP2B6, CYP2C19, CYP2C9, CYP2D6, CYP3A4, CYP3A5, NUDT15, SLCO1B1, TPMT, VKORC1
Column: CPT-118-331.nxml-Table_1-Gene; CPT-118-331-s001.docx-0-Gene

Paper: PMC12272337
